Paper: PMC10599805 (part 13 of 18)
Gene lists read by software from the paper's tables and supplementary files (Rummagene). Names were converted to human gene symbols, whatever the organism studied; row order is not kept.

Column: res-133-791-s002.xlsx-Type_I_Myonuclei_DEG-Cluster_8
Genes (614): COL21A1, SLC22A4, HP1BP3, LRP4, MCF2L2, NAALADL2, DGKD, TMEM38B, SORCS2, TMEM140, PLCL1, CASTOR2, AIG1, OXNAD1, CYP4V2, SRL, GPSM2, NRAP, ZNF106, CDC14B, PPP3CC, TNNI2, PLXDC2, GHR, LRMDA, ANKRD36C, SLC38A2, RCL1, USP54, PPARD, ANOS1, JPH1, PPP1R3C, UNC13B, LRRC39, JAK1, LIN52, NALCN, CHRNG, TCF4, CYREN, SGCA, MYLK2, MYL11, IFT43, JAK2, TESK2, RYR3, BCKDHB, USP9Y, GALNT2, FLRT2, PKD2L2, NT5C3A, PADI2, KCTD1, SLC20A2, XIRP1, TBX15, NRIP1, ERBB4, UNC5D, ZNF680, ANKRD1, DSE, HES1, RILPL1, SEC13, TXNDC11, SLC16A4, RIF1, HS6ST3, FAM151A, COLGALT2, TCEA3, MCU, MAP4, TPT1, LDLRAD4, KLRD1, FBXO34, ARID5B, LGR5, ETS2, HECW1, RNLS, KAT6B, TOGARAM2, ENPP5, PPP1R27, AGBL1, MAMSTR, MB, GALNT17, CCDC196, HECTD2, PTPN4, TTC19, IER5, SH3BP5, GCNT2, DNAH3, KANTR, PLCD4, KIF21A, KLHL41, PPM1K, MAPRE2, XPO4, LCOR, SPG21, GPT2, HK2, TRPM7, IFNGR2, FAM217A, F5, OSBPL9, HDDC2, CADM2, SGCE, SBK1, PDE4D, TMEM108, CLIC5, SMARCC1, TNK2, TLN2, MAOB, CATSPERT, ANAPC16, CASQ1, LARGE1, SLC22A3, ALK, BRINP1, AGL, RAB10, ANKRD23, CRYM, WNK2, SMYD1, FREM3, TUT4, TEP1, PDK4, DUSP1, SH3D19, SYPL2, OVOL2, OSBPL8, GLRX, FYB2, RNF213, SLC11A2, UBC, ACTN2, SEMA6C, SLC7A8, SMAD3, PARN, FILIP1L, TMEM70, TRIM13, ANKH, SFTPD, DCAF6, ZDHHC14, FBXL13, GABPB2, ICA1L, JUP, ACVR1, ANTXR2, PLEC, UTY, LPCAT3, CKMT2, SF3A3, ABLIM2, ANGPT2, CDIN1, PHC2, SFMBT2, PMP22, LMOD2, RBFOX1, GTF2F2, ANKRD9, ANKUB1, ACTN3, NEO1, NME9, SOD2, CAND2, ANGPTL4, ADGRA3, NDUFB9, SUN1, FREM2, DHRSX, PMEPA1, GAB2, PDE3A, PRKCE, RBFOX2, RBM24, EMG1, ALPK2, FAM184B, SIK2, GPATCH8, HSPB1, GBE1, ACTG1, CCNYL1, IP6K3, SLC16A7, FNDC5, PLEKHA2, ZNF385D, ACOT11, RNF157, ATCAY, FANCC, GLRA1, ZNF385B, MOB3B, SNAP23, CACNB2, BEST3, SERINC5, NFE2L3, HIBADH, SLIT2, BMERB1, EGR1, PPM1B, LITAF, GAPDH, HADHA, DPH6, TTC3, RASSF3, LPP, ERAP1, PIK3R3, ARL17B, RSRP1, HSPB8, PALMD, RBM20, NSD1, ACADM, FAT2, MROH7, XPO1, DGKB, TCAIM, TENT5C, DRC8, TSPAN7, L3MBTL4, PHKA1, ANO5, EYS, FOS, TRIM63, CMBL, AZIN1, MPP7, TPM2, G0S2, SLC9A8, NFAT5, SOX6, NNMT, RHOT1, SLC27A1, TBC1D22B, ATP2A1, NR4A1, PLXNA2, CMSS1, ABCA5, SLC16A10, SHLD1, PLIN5, CCN1, SLC25A25, CASZ1, PTEN, RNF150, PDE4A, ADAMTS19, MBNL1, MYL3, PPARGC1A, BICC1, RAB12, WNT9A, TNNT1, SSH2, MAP2K6, ANK1, ZNF532, CFAP61, REEP1, CKM, CCDC39, MAX, NRG2, NCKAP5, PAK1, BCAT2, PCGF5, TRIM7, RUSC2, NFIC, BACH1, RAB11A, MAML3, SPRED2, AQP7, VEGFA, PDLIM5, ADPRHL1, PAM, STS, TTC39B, HIVEP2, BAG3, ZSCAN31, TMT1A, MYH7, SLC43A2, VCL, CYP39A1, IGFBP5, KIAA1671, RRAD, THRB, H3-3B, ALPK3, AUH, HOOK2, SLC38A4, IKZF2, CALD1, RIGI, ITGB6, POLR2A, GRIP2, MYOT, PRKAA2, LNPK, ABCG1, HS3ST5, PIGB, HERC1, CRYAB, POU2F1, SEMA3C, P4HA1, FOXP1, GBX1, TBC1D4, NFIA, ATP2A2, GNAQ, SOBP, CAP2, DOCK10, TMEM233, HYCC1, CCDC141, DNAJB1, ABCC9, KLHL24, KCNQ5, NR4A3, CHD9, RFX7, RPA3, G3BP2, ARPP21, IGFN1, TTN, WDPCP, GDNF, ESR2, CARNS1, TNIK, FOXO1, ATP1B1, GCLM, RDH5, COL24A1, NCAM1, SEMA3G, ASTN2, TECR, SPOCK1, KCTD8, PHACTR2, MYH7B, PRKCA, AHCYL1, ZFYVE16, SMARCD3, IDH2, SLC19A2, ACSS1, CLSTN2, FEZ2, FHL2, TLE1, TPM3, ZNF609, PFKFB3, SPIDR, CHRND, CEP128, MYL2, ASB14, SQSTM1, NBEAL1, NRG4, HNRNPDL, KLF13, GOLIM4, GRB10, ANKS1B, ICE2, SLC7A6, RSPO3, AMPD3, UCP3, BLCAP, AASS, ACSS2, SLC66A2, PPDPFL, NIN, SMAD9, UPF3A, PTPRQ, MT-CO3, MT1X, SRSF5, TMEM135, STK17A, OXCT1, KCP, ZFPM2, ETFDH, RDX, KLHL31, MFGE8, MPV17L, TFPI, DYSF, SLC60A2, MALT1, PCSK5, SSBP2, ABCA10, SNED1, SIK3, ARRB1, TNS1, ADAMTSL4, AQP4, ABCC1, NOS1, IL1RAPL1, SLC7A6OS, ENOX1, HOMER1, TEAD1, CAMK2G, MAP3K14, CERS6, ABHD3, GNG7, TLE4, RASA4B, TRAK1, DLG2, GLIPR1L1, CDH13, PDLIM1, LAD1, PKD1L1, CAMTA1, MYL12A, SLC38A1, GULP1, C14orf39, RASGRP3, TENT5A, MAP2K5, NPHP1, BCL2L14, LARP1B, ABCA1, TMEM245, APOBEC2, RORC, ASB8, ZNF780B, NKAIN3, TERF2IP, CRIM1, C1RL, NREP, MT-ATP6, NFIB, ESRRG, YBX3, IL12RB2, FBXO22, TAS1R1, RHOBTB3, DAG1, SLC24A3, TTC7A, PGM1, CLIP4, HEMK1, IDI2, BTBD16, RPLP1, MLIP, MTSS1, MT-CO2, MBNL2, TET1, BIN1, ZNRF2, HCN1, ATP2B2, BCL6, PPP1R3B, AHI1, PPFIBP1, FAR2, ANKRD39, CPVL, EPC1, ENDOD1, PPP1R3A, KDM5D, CEP85, HIF1A, MDM2, PHTF2, EPB41L4B, SOS2, ATP8A1, EXOC4, STARD13, TSPAN3, TPM1, CEMIP, CA3, RTN4, SPPL2A, AGBL3, DNHD1, AMOTL1, BDH1, ANKRD28, PIK3R1, KATNBL1, RETSAT, MYLK4, CPT1A, DNMT3A, IFT81, ELL2, BTG2, TMC1, DOP1B, TMEM65, PPM1H, WWP1, MYL1, STAG3, SLC36A1, DENND2C, HOGA1, DPF3, PACRG, CCDC63, AAMDC, BACH2, TGFB3, PEX5L, RAD51B, ZDHHC2, ATP6V1F, DIPK1A, MLLT3, PDE8A, MT-ND3, GPBP1, FTL, TNNC2, TXNIP, SIX1, PDE7B, B3GNT5, EGF

Column: res-133-791-s002.xlsx-Type_I_Myonuclei_DEG-Cluster_9
Genes (1546): HSPB8, AMD1, PPTC7, DTWD2, CYSTM1, RUVBL1, EIF1, DUSP3, ANAPC1, VGLL2, HSP90AB1, RIGI, SPEG, STRIT1, PLIN5, IRS1, TEAD4, REEP1, TUT4, DLGAP4, PPP1R1C, ZFHX3, BTBD1, TAPT1, GRIA4, DIP2C, FREM3, SMC6, VWA8, CLTC, TBC1D1, POLR3GL, PTPRG, CCDC192, CDKN1A, ABCC1, JUND, E2F3, NIN, TRMT13, ENDOD1, CCDC63, TMEM70, GCFC2, HSP90AA1, SNAPC1, L2HGDH, KTN1, CLIC5, PPP2CA, ZEB1, OPTN, TTC7B, PER1, DUSP16, PPM1L, CEP128, MLXIP, ANK3, APPL1, TMEM220, HNRNPA3, GLRX, ATP5MG, SLC22A4, PARD3B, SCP2, RNF213, B4GALNT3, HS6ST1, EPS15L1, ACTG1, BMERB1, UQCRH, SMTNL2, MYBPC1, CACNA2D3, NT5DC1, ACOT11, MICAL3, EIF5, TPK1, PPARD, BRWD1, SELENOI, TMEM38B, LRRC39, TSPAN8, ZNF76, SAR1B, HACD2, CCDC85C, SMYD1, SVIL, TUBD1, PCSK6, PDE4D, NOCT, THRB, SETD3, GTF2H2, ANGPTL2, MAP2K3, HECTD2, PTPN1, SDC4, ZNF146, ATP2A2, TAF4B, TNNC2, SGCD, APTX, ZNF710, RNF217, ITPRID2, FBXO33, BCL2, ARNT2, SMAD9, ATP1A2, TNPO1, SRPK1, MLF1, ZFHX4, HEATR5A, COMMD1, POM121, MALT1, VPS50, GIPC2, STRBP, HSPG2, PCDH9, SUGCT, PSME4, BTBD7, MCL1, RARRES1, LDB3, PRRC2C, ATP5MK, FBXL17, RASA1, IRF2, ABCG1, LIX1L, NEK10, ZCCHC8, CFAP61, ZNF608, NPC1, ASB18, NT5C3A, TARDBP, UBE3C, ZMYM4, ZDBF2, NOAZFP, MSANTD3, PEX3, HCN1, NUP188, ADNP, SAMD8, ABCB7, STRN3, ATP5IF1, SERP1, EDEM3, MAP3K14, PREP, MTSS1, RTN4, REV1, MYH6, FABP3, FLNC, GSK3B, PCNT, SEMA4D, ICE2, NUDT4, PSMD5, EIF4E2, UACA, CD38, NOS1, SACK1B, RAB10, CLASP1, SLC24A3, FNIP2, PRPF40B, ADIPOR2, PTPN4, SLC25A27, TMLHE, NFU1, PDE4B, GOT2, VPS36, TENT5C, MITF, APPBP2, XYLT2, DDX5, HOMER1, DLG2, NCALD, SMIM8, ARHGAP26, CELF1, USP53, DCAF5, KCNMA1, SLC25A42, HSDL2, ATP6V1F, KDM2A, GLIPR1L1, NBEAL1, ZMYM2, COX5A, SPECC1L, SBDS, MYO18B, GOLGA4, YBX3, BAG3, FNDC5, LRRC38, FBXL13, ABL1, PTEN, FTL, RHOBTB1, STON2, ABCB4, COQ9, RIPK1, ATAD1, TNIK, RNF144B, AMPD3, IFNGR2, SLC30A7, BZW2, CARM1, NRAP, UBE2H, SLAIN2, NEDD4, HSF2, MYL11, ASB2, POGZ, TAF1, KLF10, PAIP2B, CACNB1, HIPK2, ATP5F1D, AP1S2, ABCB8, USP37, NELFCD, FBXL5, HYCC2, COL4A5, WWTR1, NRG2, CSNK1G3, FAM184B, PAM, LRIG2, ENAH, WIPI1, CCDC39, AFDN, CERS5, YIPF7, HNRNPA2B1, TRIM25, AGAP1, TGFB3, COL4A3, NCAM1, RPL3L, PPP1R3A, SETX, OSBPL11, SH3YL1, CDIN1, FHOD3, MED13, NDUFAF5, TYW1, PBX1, TUT7, TNFRSF10B, UBR1, MAP4K3, LRP11, USP32, NPEPPS, ARHGAP21, SPOCK1, GREB1L, ZW10, HOPX, IMMT, PRKRIP1, PLA2G12A, PEAK1, SMC5, RNF157, CECR2, RHEB, CRYL1, ATOSA, DNM1L, CDC42EP3, MYOM1, PRPF8, RABGAP1L, TSNAX, NT5C2, AQP7, U2SURP, SLTM, CHPT1, CAPZA2, MET, PLIN2, ARHGAP6, ABCC9, TTLL11, MGST3, PTPN3, KLF13, STARD13, GPLD1, TMEM87A, ASB8, AKAP10, DRC8, IQSEC1, ACSL1, POPDC2, IP6K3, ACSS2, AFG1L, JAK2, MYSM1, AMOTL1, ANKRD2, ART3, ZIC1, RAB11FIP3, PDK4, SH3GLB1, SOD2, STAG3, HDAC9, BMPR1A, SAT1, MAN2A1, SIK2, TRDN, ZNF138, MDH2, FOXK2, KCNS3, ATP5F1C, MYH9, MDM2, DAPK2, MAPK1, HERC4, MACROH2A2, LRP4, MAPKBP1, AHCTF1, IER3, NFKBIZ, TPM3, WDFY3, G0S2, ATP1B4, OGDH, CEP170, COQ10A, MTX2, NRIP1, DIAPH2, IGF2R, HSPA2, RXRA, LYRM7, PDE4C, ZNF493, YWHAG, NDUFS4, ACVR1, UQCRC2, CCDC6, AURKA, LRPPRC, LARGE1, RCL1, CDKL3, ERCC8, EDA, BDH1, LAMA2, LRBA, RREB1, AHNAK, ETFA, JDP2, FANCC, HS3ST5, TCAIM, RFFL, PPFIBP2, SH3RF1, ANKRD17, MIGA1, ZMIZ1, ROBO1, TFDP2, CTNNA3, SRL, GABARAPL1, MECP2, TMCC2, LARP1, ITIH4, ABCA1, PCGF5, AMY2B, RB1, HSPA1A, NCKAP1, BLTP1, PTPRU, ST3GAL2, ATR, KDELR3, OTUD1, KCP, KCNQ5, GRTP1, IL1RAPL1, GKAP1, APC, SLC49A4, LMOD3, TCF7L2, ACYP2, TNNI2, PGM1, SBK1, KATNA1, SLC8A3, DDX60L, TPP2, PRR16, RNF34, CCDC60, NDUFS1, PLEKHG3, BLVRB, SMPX, LPIN1, FEZ2, HERC1, CHCHD10, CA3, GBX1, SRA1, SEMA6D, PRPF39, SESTD1, MAP1LC3B, EIF4EBP2, WWOX, TOGARAM2, SORCS2, RBL1, PPP6R3, PER3, SGCG, NPTN, WIPF3, SRSF5, MCU, HP1BP3, NEK1, IKZF2, CDK14, GIPC1, IL6R, TOMM70, PRKRA, STAU1, LDLRAD4, MED17, GADD45A, SLC60A2, SACS, RHOA, PLCD4, MIA2, MAPK8IP3, UPK3BL1, ATXN2, XPO4, NLK, PLPP1, HIPK3, TNRC6A, GARRE1, FGD4, SLC25A37, TSC22D1, ARL17B, MEF2C, SH3BP5, MAT2A, VPS8, TATDN1, SPDYE21, TARS3, MAP3K7CL, RLF, LIN52, SMURF1, RP9, LARP1B, SRRM2, CDK8, RAMP1, TRPM7, NDUFV3, NXN, RALGAPA2, KCNQ4, NXPE3, CHKA, SCHIP1, HADHB, LARP4, GALNT1, AGBL1, ACTN2, SPIRE1, ANK2, ZCCHC17, NFE2L1, CCDC144A, CDH13, LRRC23, TMEM65, ZNF423, PABPC4, SOBP, TEX10, CRYAB, PGM5, PPM1D, ANO5, SNX13, CAP2, IRAK2, ENPP5, P4HA1, TCAP, CNGA1, PCSK5, ULK2, ESRRG, RCAN2, DECR1, GTF2F2, ZNF106, CWC27, SLCO5A1, ZFP36, ROCK2, RNLS, SFXN4, DOCK3, VDAC3, ZNF280D, SLC36A2, BARD1, IGFBP5, SQOR, GPR158, LRRFIP1, PLEKHH3, TTN, ZNF780B, BTD, EYA4, UPF3A, MFSD11, TNNT3, KATNBL1, AASDH, MAP4K1, SEMA3G, ACAT1, PLPP3, KLF12, ARF4, ESR2, ZCCHC7, CREB5, TMEM38A, SPMIP1, RAB8B, KCNN2, PDE3A, MICU3, RRAD, MAPT, RNF130, EVL, PRKCE, SMARCD3, PDZK1, ERI2, CACNA2D1, CAMTA1, TRIM7, MLYCD, IFT81, CRIM1, PLGRKT, MCEE, TESK2, ANKUB1, HUWE1, PPA2, GAB2, PXDNL, AGTPBP1, EBPL, MARK4, DYNC2I1, POLR2A, EIF4A1, HMGB1, DTNA, SKP1, REC114, RPA3, RASA4B, SLC16A1, BRD2, STYX, ARPP21, ANXA11, NBEA, PDE11A, ABLIM1, SLC25A12, ETV6, POLR1A, MAP3K20, JUN, TRAK1, CDH20, DNAJB4, SESN2, MLXIPL, SSBP3, FAM193A, SLC13A4, NKTR, HAPLN3, ASB11, FBXO32, SLC35F1, CKMT2, POLR2J3, CHCHD3, MYH7, ANXA2, TNS1, JUNB, SLC9A1, BCL6, ZNF638, DMPK, NNT, RHOBTB2, PRORP, ADARB1, ZBTB44, RBFOX2, MVB12B, ZCWPW2, GPR157, HSPB7, UBE2E2, FAXDC2, NDUFB9, ASTN2, HDAC5, WWP1, SGMS1, SIX1, DDX50, BIVM, DST, TMEM108, GAS2, ZNF518A, CCNYL1, SAMD4A, SFMBT2, MPP7, ACTA1, ESRRB, HNRNPD, TIMM23, CCDC59, SMAD3, CAND2, NDFIP2, MIDN, KCTD8, ZBTB16, SEMA6C, COL4A4, H3-3B, LMO7, TMCC1, GPSM2, POLB, ZNF704, LRIG1, FHIT, ANGPT2, SPON1, CDC73, TFEB, SCMH1, NFYC, SUPT20H, LCORL, LPP, UTP20, RALGAPA1, SYNPO2, SKIL, PPP2R5E, MCRIP1, ENOSF1, FAM53C, GPCPD1, MPV17, ZSCAN30, BTG2, SLC43A2, IER2, C4orf54, OSBPL8, PIGB, OBSCN, BCKDHB, PHC3, FGGY, GPD2, ADCY9, PHF20L1, UBC, HELZ, TGFBR3, RIF1, CCDC66, KCNJ2, ERBIN, MED13L, MTDH, MYO10, HEMK1, DNM3, MAVS, ATP8A1, ERAP1, RRP12, XRRA1, GTF2IRD1, SLC7A5, NDUFAB1, HIF1A, JPH1, TRPV3, MAP2K5, ATP2C1, SLC35F5, IER5, FBXO9, MYLIP, SLC25A20, FBXL2, SLC6A6, DEPTOR, ROR1, FGFR1, HLCS, ROCK1, COPS5, YPEL1, CLSTN2, KIDINS220, LIAS, MIMS1, UBR2, ANXA6, EGF, FOCAD, PDLIM5, NUDT19, FAM185A, TMEM266, CAAP1, SUMF1, FOXN2, BACH2, PPP2R1B, RALY, STK40, R3HDM1, ABTB2, FAM162A, FNDC3B, SESN1, CPSF2, PPM1K, PYCR1, AKIRIN1, SIRT5, PLEKHM2, ANGPT1, AASS, ZFPM2, FOS, RBM8A, PIK3C2B, FLCN, ELK3, UBAC1, TEP1, CLK4, CCDC171, TRAPPC8, PHIP, PRKG1, RNF180, ZNF519, RASSF8, BEST3, ACSS3, NFATC1, ATP2B2, SSH2, SLC30A9, GNAI3, GPR155, TLE1, LRRN1, MYL2, RAB14, MCF2L2, ZNF706, CHRND, IFT43, USP40, ARHGAP29, PPARA, IFT172, CEP85, MYL1, PPP1R10, ATG10, TDG, CASP8AP2, HERC3, CCAR1, FNDC3A, MSRB3, ARHGEF11, HMOX1, POPDC1, LAPTM4B, ANKRD36C, IL12RB2, ARHGAP10, OLA1, TMEM143, SLC3A1, MYOT, SEMA3C, LMCD1, ZNF91, FRAS1, UBA3, SLC18B1, MAST4, MRNIP, AIG1, SYT2, CAPRIN1, PRKACA, HADH, JAK1, ZNF407, STK17A, NDUFB8, KIAA1671, HNRNPDL, FHL2, ABCA5, CALD1, VSIG10, CLYBL, KLHL41, NREP, ANKH, EMSY, GART, SLC7A2, CASQ1, DCUN1D1, PMS1, PDZRN3, AZIN1, CAMK2D, RAPGEF6, KIF5B, RNF19A, PKD2L2, ATOH8, FYCO1, ACTN4, TIMM17A, PRRG1, SYAP1, MTCH2, SNAP23, DIO2, MACROD2, RNF150, ASAH1, DGKD, GPBP1L1, SLC7A6, HK1, ANKRD1, RAB28, NR3C1, HHATL, DHRS7, VAPA, NDUFV1, SLC9A8, COL14A1, FLVCR1, TBC1D8, TRIM13, MVD, OVOL2, SH3PXD2A, GOT1, DOCK4, ZNF44, KCNN3, PLXNA2, IRS2, SLC40A1, RYR1, ENOX1, NDUFB5, FBXO40, CSTPP1, ARHGAP18, IFNLR1, PRKN, EGLN1, NR6A1, TNNI1, PHTF2, TCF7, NPAS2, CUX1, OCIAD1, NEO1, ACOT8, KLHL31, TTC19, NFE2L3, ARPP19, CCN1, NRF1, HOOK2, LGR5, BCO2, SLC31A1, LAD1, CHD6, UBE3A, PSMD1, PDXDC1, MAP4, ATP5F1B, TOGARAM1, CSRP3, LMOD2, PIK3R3, NHLRC2, NR3C2, CAPS2, TMEM245, ANKRD26, CEBPB, SQSTM1, INPP5B, OIP5, COL10A1, SLC25A40, CHST9, MYO6, USP2, CERS6, UBXN4, ZC3H7A, ZNF274, SMARCA5, ABCA9, RPS6KA5, GPATCH8, SPDYE2, SLC38A3, OXNAD1, LAMB1, FAR2, GARNL3, FOXO3, CILK1, ZDHHC13, UFD1, B4GALT5, DIAPH1, UBE2K, EIF2B3, USP28, TOR1AIP2, DMXL1, ATP5F1A, ATP5PO, EIF3K, ERBB4, CPEB4, USP54, SMG1, ALK, CADM2, TDRD3, TMEM117, HSPBAP1, PTPRQ, NNMT, NISCH, MEIS1, PLAAT1, BACH1, GCLM, PPP2R3A, DUSP1, ZNF43, NCOA1, TRPM4, LIMA1, HIPK4, ATP5PF, HDAC4, UBE2G2, FSD2, PEX5L, PKN2, PNISR, IFRD1, USP25, CUEDC1, ABCA6, NGLY1, NRP1, NR4A3, HES1, MCCC2, DCAF6, CDC42BPA, ME2, SCLT1, SLC22A5, MYOZ2, SLN, MTUS1, AKAP9, TXNIP, RUNX1, ETF1, HSPB1, LRRN3, PABPN1, C14orf39, CMC2, RBM17, NAALADL2, TBL1X, ETS2, PLIN4, EPC2, SELENOS, ZYG11B, ASB15, PLCE1, GPAT3, RDX, LMBR1, RYR3, UBL3, BICC1, NDRG3, RAPGEF1, GRIP2, MBD5, WDR11, AGL, LIMS1, PPFIA4, ATP6V0A1, ERGIC1, PDE7A, PHKA1, PHKB, CES3, TMT1A, MRPS9, SOS2, MSH3, FOXO1, SBF2, TXLNB, FANCM, NBPF26, XIRP1, TPM1, MFGE8, PIK3R1, AGPAT5, ASB10, MSL2, SEPTIN9, FKBP3, JAZF1, TP63, GOLIM4, EYS, PPARGC1A, ARHGAP44, EXOC6B, ELL2, CNBP, NEDD4L, PTPRM, ANXA4, AAMDC, FKBP5, DDX17, ABCC5, GRAMD2B, DIS3L, TRPS1, PSMC2, CASQ2, ANKRD28, FBXO34, CYREN, ATM, FOXP1, SMARCAD1, UBE2W, H2AC6, CMSS1, ARG2, SNX14, FASTKD1, PKNOX2, USP24, OVCH2, RASAL2, NKAIN2, KIAA0319L, LATS2, KIF2A, MRPL3, LNPEP, ZC3H14, PADI2, CNNM3, OPA1, PC, CAB39, SDHA, RHOT1, NYAP2, SLC25A36, KCNK2, ZMYM5, CISD1, DOCK10, LGI4, TENM3, GNB1, RSRP1, GHR, FLRT2, PMP22, ZNF782, SPTB, SETDB1, RRAS2, ZDHHC14, AIFM1, THSD4, ABHD18, ZNF680, MPC1, LCOR, PEX1, EPS15, UBAP2, FOSL2, SRSF1, INTS7, CIMIP2B, SIRAL2, MED21, RBM41, LPCAT3, MTM1, STAU2, BCL2L14, RFX7, PPP2CB, B3GNT5, PCBP2, SUN1, CD36, BNC2, CASTOR2, ANGPTL4, ATP1B1, RBM20, EPB41L5, GAB1, SF3A3, TFPI, XIRP2, ABLIM2, TMEM120B, FTCDNL1, VPS13A, ARHGEF12, HECTD4, SPTBN1, BLCAP, RGN, MDH1, RAD23B, APOO, TTLL3, EGR1, NCOA3, CIAPIN1, OTUD4, ZNFX1, UBFD1, TLN2, ESCO1, CUTC, SLC25A25, IL3RA, PTP4A3, MAPRE2, NR4A1, UNC45B, ATP6V1A, VDAC1, SCGB2B2, RYBP, SLC11A2, OARD1, MTERF1, C10orf71, PPP4R2, MYH7B, SYTL3, HNRNPU, TPT1, SRPK2, PID1, BCAS3, CTBP2, AKAP6, RPS6KA3, MYL12A, ARID5B, PTBP2, MPRIP, UBE2D1, WDR37, MOB3B, USP15, CNOT6L, ESR1, DHRS3, FAM217A, ZHX2, VPS45, HERC2, LMAN2L, CATSPERT, ECI1, DPF3, MBNL1, BRD10, RSPO3, NDUFB1, AP1B1, MRS2, WDPCP, FARP2, PPP1R27, SPATS2L, RC3H1, SNAI3, LARS1, GLRA1, E2F8, PFKFB3, BTBD9, ULK1, PDLIM3, SPATS2, AFG3L2, PLCL1, RERE, SLC7A6OS, EMC10, AR, IMPA2, BBX, ATP2B1, TNRC18, SPOP, ERRFI1, HIGD1C, DHX15, ZC3H12C, PPP1R12B, LRRTM3, CHD9, PPP1R3C, VWC2L, MIB1, SETD5, FRMD3, GSE1, ARMCX4, ITGB6, TECRL, ABCA10, GRB10, ANAPC7, TRIM24, PAPOLA, SPAST, CRK, SLC25A21, METTL25, PIKFYVE, HDGFL3, FAM135A, MRPS6, ANAPC16, CACNG6, TOM1L1, MRRF, MAN1A2, FREM2, PRKCQ, KAT6B, MROH7, GCSH, NEMF, NMNAT1, EPM2A, WNT9A, UNC13B, EXOC6, FRY, TFB1M, MYLK2, FERMT2, EMC3, HNRNPC, AMOT, ARID4A, ATP5MJ, DLAT, LRMDA, RAB11A, WSB1, DNAJA4, AGBL3, USP9Y, TNFRSF12A, ANGPTL1, LAMC1, RPL31, ZNF385B, GSS, ZBTB20, TENT2, MAML3, RASGRP3, DNAJB5, ST3GAL1, ZDHHC3, ATG14, HOGA1, TMX4, MTF2, POLK, MIPOL1, SMAP1, PDLIM7, SFXN1, CMYA5, UGGT1, SLC2A4, RNF169, FAT2, ANKMY2, BPTF, PLEC, TMEM140, MEF2D, STT3B, ANKRD23, GBE1, NUP205, TGFBR1, CYRIB, PPFIBP1, PRPF6, EPC1, MPPED2, TENT4B, ITGA3, RHOBTB3, MTFR1, CELF2, STX17, ATP2A1, VCP, KIF21A, CRKL, OSBP2, ATP9A, NFIB, HNRNPH1, NAA16, RIN2, SPRED2, UBN2, SNED1, PPP1R13B, AFF4, SLC27A1, FAM13A, NF1, PEX13, PCMTD1, FGF13, IDH2, PICALM, MACO1, NSF, SEC61A1, TXNDC11, DLD, RUFY3, TLE4, SNRK, CPT1A, PARD3, VTI1A, ANKRD39, RIC8B, ORC4, RNF122, YPEL2, DUS2, CEP192, WNK2, ACADM, PHACTR1, CSPP1, TMEM106B, FNIP1, ATF3, SLC38A2, IREB2, FAM13C, RABEP1, ADCY2, RBFOX1, TRIM54, LRP12, RALGPS2, CNNM2, SEC13, CD302, EPHB1, PIGN, SLC38A4, CNOT7, STAT3

Column: res-133-791-s002.xlsx-Type_I_Myonuclei_DEG-Cluster_10
Genes (1271): UBE2V2, RNF213, MAP2K1, MCCC1, RBM48, ENOSF1, CD55, MCM8, BARD1, NIPAL1, ZNF138, COG6, RASA1, MB21D2, DYNLT1, LCA5L, ANK1, MAU2, ABLIM1, RIF1, CAND2, PLXNA4, TFPI, MPHOSPH9, IFNGR2, SF3A3, VEGFA, SCGB2B2, KAT6B, DLG5, PSMD3, MRPL14, ABCB10, GCNT1, ICMT, SH3RF3, PSPC1, HOPX, PSMA1, KMT2D, ANKS1A, ZBED4, COPS4, PUDP, SRP72, ESR1, PCNX4, ST3GAL1, SCYL2, ATP5F1D, HPGDS, TRA2B, NUDT21, SAMD4A, OXNAD1, NRG2, STARD13, CCDC57, SEC63, GYPC, ACTR3, PDGFC, KCNQ5, MYLIP, GLRA1, LYSMD4, MRPL27, ABCA1, MNAT1, ENPEP, SMURF1, ZNF462, SORT1, PGM1, TAF5, KCND3, PGCKA1, LAPTM4B, FAT2, REEP3, ASB15, CARNS1, SMPX, TANK, EYA1, LENG8, STRN, NCR3LG1, ARMCX4, KANK1, ATP8B1, ATP1B4, PTAR1, COX4I1, AR, MAN2A1, CMC1, TMEM38B, CRYAB, SSH2, PTPRS, ACAA2, SMCHD1, PPP2CB, ORMDL1, EEPD1, DDX39B, RWDD1, JPH2, HLTF, NBEA, B2M, COL21A1, FAM222A, AQP7, STRBP, GABPA, PIGB, LIFR, MT-ND4, ZNF652, SHLD1, ZFC3H1, PGP, MYLK3, MT-CO2, SHQ1, XIAP, LNX2, TPST2, ARHGEF6, PAIP2B, LIMCH1, SIK3, PROX1, ZBTB16, SELP, NCAM1, GNPTAB, QTMAN, SNX6, SMG7, ADAR, ABLIM2, TECPR2, HHATL, CASQ1, APBB2, PLCL1, MT-ATP6, PDZRN3, VPS26A, REPS1, PBX1, ORC3, DST, FAM216A, SAAL1, GULP1, GPSM2, EVI5L, COL10A1, COBL, SIX1, MRLN, YWHAQ, SEMA6C, TMEM165, LDAF1, NDUFV1, RPL3L, SLC4A5, KLHL24, PABPN1, MT-CO3, NRP1, NAV2, ACADL, MACF1, PAFAH2, CCDC88A, REST, CCR3, HEATR5A, DYNC2LI1, PRR16, CAPZA2, ELK4, ZRANB1, MT-ND3, FRY, MAMSTR, SOS2, FARP1, PHF21A, MAPT, MN1, PHTF2, NEK11, PAICS, RFC1, PNN, IL1RAPL1, PFKFB1, CRPPA, RTN4, SULF1, TSPAN3, NR3C1, KLF13, TNNC2, RNF149, PRKG1, MT-CYB, RNF170, MYO5A, FGFR1, TBC1D8, WSB1, VSIG10, TTC4, CERT1, CHCHD3, PTPRQ, ZBED1, PMM2, CPVL, TMCC3, GALM, MAP3K13, CA5B, SLX4IP, WIPF3, TRPM3, FAM184B, MYOM1, ZHX2, SIRT5, GCSH, MEIS1, E2F8, PCBP2, TBX15, UBXN2A, SPIRE1, ARHGAP21, KPNA3, LTAP1, SLC16A10, PACSIN2, CDC73, ABHD3, MT-CO1, MYCBP2, RERG, KLHL20, PTPN14, DNAH3, ACSM6, LAD1, IFRD1, BICD1, HAPSTR1, ZNF254, C2orf69, NAA25, TAB1, MYSM1, TSPAN8, AGL, MKLN1, SMG6, ABI1, IL10RB, EPHB1, PDK4, CD59, CAVIN4, ARX, SNX8, KLHL7, RPS27L, BAZ1A, HLCS, CPSF2, NFIB, IGF1R, SUMF1, MTSS1, WDR48, GSK3B, LYST, XPO4, VPS13D, CDIN1, POLR1A, MAK, ZNF780B, NUP133, MIB1, IL1R1, PACRG, TRAPPC6B, DEAF1, MAML1, ALG9, ZNF292, EPN1, HDAC5, UBR2, SLC15A4, TK2, ZNF549, SCARF1, CUX1, LANCL2, DHX29, MT1X, LCOR, TESK2, GOLGA4, ASB10, ZNF451, RYR3, IGFN1, YEATS2, KIAA0319L, HDLBP, DOP1A, ZYG11B, AQR, LRRFIP1, TMEM70, FBXO21, ENTREP1, MYO6, B3GNT5, CADM2, TNNI3K, PEBP1, ATP5PO, TRIM7, ITIH6, PDE11A, ITCH, HMGB1, CFLAR, OSBPL5, GAPVD1, MTHFD2L, SELENOI, CMSS1, RBM6, GOLGA8B, FKBP5, ZFHX4, RPS27A, MRPS31, NCOA3, DDR2, PI4KB, MED14, RAD50, AMOTL1, LMBR1L, MYRIP, NDUFAF5, TIMMDC1, CLTCL1, TBP, TXNDC11, NUBPL, TMEM242, ARHGAP5, AGO4, KANSL3, MORF4L2, KLF12, RLF, SIL1, ANAPC1, PLXNA2, SLC22A5, CHPT1, FAM162A, DNAJB1, MFSD11, ACADVL, RPS3A, SMG1, SMAD5, IMMP2L, ZNF568, TBCEL, GFOD1, ADAMTS17, LDB3, MPC1, DCAF5, ETFRF1, FOXN3, TMED8, MROH8, ROR1, SLC38A6, SANBR, FUBP1, TYW2, RELL1, ZC3H18, SEL1L, EPM2AIP1, ZNF248, JPH1, DDB1, SACS, LRTM1, TMEM33, KPNA4, TNRC6A, HNRNPLL, L2HGDH, KTN1, SIRT4, RHOQ, USP6, HNRNPA1, SESN1, SLC25A33, ELMOD3, CNNM4, TMED4, EP300, CCDC144A, PWP1, NOS1, UMAD1, MIA2, PPP2R3A, USP24, SPMIP2, LARS2, CAPN3, PHYH, HUWE1, FER, SSBP2, C12orf75, CEP85L, PIP5K1A, IL3RA, MTNAP1, MTAP, CLNS1A, TRDN, MKNK1, MUSTN1, SDHD, ZNRF2, SLC1A4, LRRC23, SNED1, LGI4, BZW2, COL4A5, NUCKS1, IMPA2, ACOX1, CTTN, RNF10, RASA2, RFFL, BBS1, ANK3, PHF14, GLUD1, MSH2, AUTS2, LRRC8D, IL12RB2, SYNPO2, TAX1BP1, PAM, ZNF518A, NPNT, LUC7L, PGM5, DTWD2, MTG2, SEMA3C, HOOK3, DYRK1A, TRIO, KANSL1, RAPGEF6, CMBL, VPS13A, GCNA, EIF2AK3, TTC14, ST6GAL1, NAA35, FLRT2, UNC13C, TECRL, SPAST, ACSS1, LYPLAL1, PARD3, RNASEK, RTN3, GPATCH2L, ELAPOR2, SLC3A1, MB, IDI2, ASB2, ARHGAP24, SP140L, BCKDHB, ARHGAP6, ZBTB11, SFXN4, GAS2, CPPED1, EPS15L1, CCDC146, NEU3, EXTL3, SLC35F1, DCAF8, EMC10, FANCC, SLC1A3, ABTB2, PKNOX2, SCAP, AFDN, OGA, RSRC1, FIRRM, KCTD8, NCKAP1, SUPT20H, ART3, USP9Y, EIF5B, SLC35E4, ACYP1, ABCC5, CAMKMT, TBC1D23, CASTOR2, SLC22A23, YWHAZ, GALNT17, FAF1, USP49, RNF146, KCNK2, FGD4, NRF1, MYL12A, SLC25A34, RBP2, DIAPH2, NBN, TCF7L1, EIF4E2, KLRD1, JAZF1, TXNL4A, AHI1, AMZ1, OIP5, SCMH1, UBA2, SLC43A2, ZNRF1, KCNB1, NBPF26, CAMSAP2, NUP58, HTT, UNC5D, ST3GAL6, MGST3, SAP130, GIGYF2, SSH1, TNS3, PIAS1, MAPRE3, ATP6V1F, RIC3, KLHL22, IQGAP1, B3GALNT2, ERBB4, CNOT9, VGLL4, HS6ST3, RIPOR2, RHD, ACAT1, PARL, ST3GAL3, CTNNA3, MLXIP, CYREN, HADH, ULK1, DBT, CELF2, BLTP1, TPD52L1, FLACC1, MUC20, RORA, ADAMTS9, SLC49A4, AK3, PRKCH, UBE2K, PRDX6, GTF3A, ZNF141, SPIDR, SLC20A2, EGF, DENND2C, MAPK14, COL4A3, CEP63, NR3C2, JARID2, ULK2, MPZL1, VCL, NCOA2, SGCD, BNC2, CBR3, USP25, TMC1, ATP5F1B, TTLL5, KMT2E, MRS2, DISC1, ACOT9, ADGRG2, RBFOX1, FNIP2, TMEM220, SMOC1, KDM4C, DAAM1, AKAP10, MGME1, POLR2B, MYO19, FAM168A, HOMER1, ERICH1, RABEP1, UTP11, ALDH1L1, AIG1, ZNF654, DNAJC3, SETD4, MXD1, GRIP2, CROT, ANO6, MDH1, TBC1D13, ALKBH8, INTS4, USP28, NAF1, AP4S1, ASIP, BCL2L14, DYM, SPAG16, URGCP, ATXN1, SCN1B, NPEPPS, YWHAG, ARPP21, EPB41L5, COP1, ASXL2, TPM3, TMEM168, ROCK2, ATP8A1, MYOM3, BICC1, CEP85, USP36, STAU1, SKIC8, SLC12A2, ENAH, RCSD1, DNAJB4, ADGRA3, INSR, PCGF5, LPP, P4HA1, ATOSA, FBXW11, C4BPA, ZNF438, RANBP2, ZBTB46, TIGAR, SRBD1, ANGPTL4, ASH2L, SLC38A1, PHKA1, EIF2A, ZNF430, SLC4A4, BCL2, MAP2K6, AKAP19, TENT5A, RPL26, PRUNE2, MYO15B, DCAF7, ASAH1, TRIM13, NCOR1, CAT, CCAR1, ATP1B1, ABCD3, CARF, NSD3, RNPC3, TSLIG1, PHLPP2, USP53, ADHFE1, RAB2A, PRPF40B, ARHGAP26, PSMF1, CALD1, TMEM248, PDS5A, RBM27, SASH1, FAM219A, DISP1, SOS1, PARP2, CLN5, TMEM131L, DDX42, ZCCHC14, ZXDC, TRPM7, GPD2, RBM28, EIF4A1, SRSF10, PITPNM2, SENP6, TBC1D22A, GADL1, HCN1, ITIH4, MDM2, AMMECR1, RABGAP1, SRP14, WDR11, MYO18A, MAGED1, KLHL23, KREMEN1, ANO10, APLF, PTK2, SART3, TGFB2, FAM193A, TMEM161A, BEST3, LATS2, CORO6, ASPH, TMEM94, TP63, LTBP3, KY, GBA2, CACNA2D3, SLC35F5, VEZF1, TMEM65, CNPY2, HPN, SEMA6D, SNTB1, STRADB, MYH14, TRRAP, FGF13, GALNT15, FOXN2, ANKRD10, CHD6, POLD3, CLSTN2, UBAP2, ELF2, CDC27, COPS5, FAM53B, PEBP4, ZMYND11, TTLL11, SLC44A1, CDK14, MPV17L, MAP3K14, S100A1, RCL1, WDFY2, NR6A1, ETF1, RALYL, LPGAT1, MBD5, LMOD1, CCNL2, FHIT, IFT81, COLQ, FNIP1, UQCC1, KCP, GREB1L, ELF1, HNRNPM, HSPBAP1, PPP6C, CSNK1G1, SRP9, GET1, LRP11, TLE2, DGKG, ACACB, PAFAH1B1, MYF6, CDKL3, HMGCS2, MCU, ZC3H7B, TTC19, AMN1, GCDH, RPL31, ANP32A, CCDC196, ZSCAN31, METTL16, ZKSCAN1, C10orf71, ARHGAP12, QKI, HIPK4, DPP8, AGTPBP1, RRAS2, TMEM14B, NCOA6, AFF1, RUFY2, DHRS3, SLC25A40, TXLNB, RIC1, VIRMA, RNF34, MRTFB, CHKA, YME1L1, TADA2A, ATG7, RBM4B, RPAP2, TLK1, UNC79, ZNF213, WAPL, KIAA1217, KAT2B, GAB2, LGR5, ZCCHC9, ATP5IF1, ALKBH5, ANKRD2, TMTC1, RNF111, PKD1L3, PREPL, KLHL3, ARSG, POLR1C, PSTPIP2, AKAP9, ALG5, ARHGAP10, ACTB, ZSWIM7, AZIN1, PLN, PFKFB3, SETDB1, TMEM108, ERCC6L, TXNDC16, PPP1R9A, P2RX5, UBE3C, CA3, SGMS1, METAP2, OSBPL9, WBP1L, NEK9, AVIL, POGZ, NKAIN3, RETREG1, HMGCL, ELL2, MYOZ3, CLHC1, C14orf39, PPP4R3A, TTC7B, SPON1, TBC1D4, ZNF595, SDHA, KATNA1, SNTB2, RPL13, MEF2C, GEN1, SERBP1, KBTBD3, UBE3D, TRDMT1, PPP1R1C, SLC2A4, STX8, ACTN4, ZNF124, AVEN, PLIN5, SMIM14, ADSL, ART1, HOGA1, BRINP1, BEND7, RUNX2, C16orf95, KCNS3, SLC25A21, USP3, EIF4E, ZBTB38, ZNF235, KMT5B, HACD1, JAK2, MRPL19, PLPP1, ATP5ME, SMAP1, MT-ND5, FXN, RPP38, SLC25A24, RAD51B, TAF4B, RALGAPA1, TFRC, STOX2, TTBK2, GPI, ZNF551, PLA2G4C, SLC16A4, KLC1, PLCB1, ZDHHC20, IL6R, HADHB, CSNK1D, ANK2, UGP2, EIF4A2, LRRC2, UBE2D1, CACNA2D1, ATP6V1D, RCC1L, HSPA5, MTMR3, SORBS1, LRRTM3, PPDPFL, BIRC6, KAZN, CASQ2, SP3, EML1, MYO9A, STRN3, CUTC, DYNC1I2, SMYD3, OSBPL8, TSHZ1, GFM2, UIMC1, SSPN, PDLIM7, THSD4, MMP2, MATN2, IRAK2, CENATAC, TM4SF19, SLC16A7, TTLL7, FZD4, PYGO1, ADPRM, RSPO3, FAM149B1, SPOCK1, DLG1, TJP2, SIRAL2, ANKRD13A, STK17A, ZRANB3, ATRX, COPG2, N4BP2L2, CMYA5, RAB1A, SMC5, HSPB6, ZNF326, PKIG, RFC3, NFIC, WRN, ANKUB1, GRAMD2B, CAMSAP1, POU6F1, CD99L2, ZNF609, CNKSR2, GOLM1, ZNF35, KBTBD12, NME7, PDE4D, SMIM8, PARG, PLD3, MAPK10, C4orf54, ABCA10, BTD, HECTD1, ZNF410, COXFA4, UQCRC2, DNAJC16, TLE4, DDX50, CCDC66, HECTD2, ARFGEF2, MOB1B, MYH6, CCPG1, ZCCHC7, ZNF41, DIP2A, SLC9A8, PPM1L, HERC1, STAG3, MYOZ2, IQSEC1, RPS6KB1, IQCH, PITHD1, ANXA7, ESYT2, CCDC60, TIAL1, CGGBP1, TAF15, ZMIZ1, DNM3, ESCO1, UBC, SMYD2, PRKRA, PDLIM1, PCNT, CAMTA1, PUM3, NEXN, ABCC9, MGLL, MITF, NEDD4, NFIA, GTPBP10, ARPP19, ANKRD28, TMEM87A, RAB30, ATF2, DNAJB6, HDDC2, GNS, DCUN1D4, IFNAR2, NT5C2, SSBP3, YAF2, METAP1D, TM7SF3, CNOT6L, ACSS3, GPD1L, CPLANE1, UQCRH, DCP1A, LAMA2, MRPS35, PCSK6, PPP2R5A, NNMT, ARL15, RFX3, RNF38, NPRL3, KATNBL1, CNBP, BCL9, EML4, KIAA1958, CEBPZOS, AKAP8, ZNF519, ERI3, EXOSC8, GPBP1, FHL3, GPAT3, PZP, ARHGAP42, GPAM, CATSPER2, FAM120AOS, ZNF490, DIP2C, SOBP, EPB41L4B, STAM, DOCK4, PIK3R3, CTDSPL, GOSR2, TIMM23, B4GALNT3, SLC16A1, F5, TCEAL3, CSRP3, MPPED2, ALK, GPHN, OSBP, STARD7, UBE2R2, INTS12, CEP57, ANKS1B, IL31RA, G0S2, ZFX, RASSF8, FBXW4, ARHGEF12, CCDC63, TSC22D1, LRP1B, VPS54, MYBPC1, OBSL1, THRA, DAAM2, PLAC8L1, THRB, PEX11A, GLYR1, TRAPPC12, PRKAR2A, ARID2, SLK, NUDT9, EOGT, TXNRD3, RNASEH2B, NDRG3, VIPR2, MAPK9, CRIM1, WDR44, PTPRM, VPS29, MYOM2, PDHA1, ME2, CEMIP, ZNF556, NOCT, CACNA1S, DNAJC1, MRPL33, SDCCAG8, CEP128, MICU1, BCL6, GLRX, ZNF546, ANKRD6, TRIP10, C19orf18, TEX10, EYA4, ADK, ELP1
